Gene lists read by software from the paper's tables and supplementary files (Rummagene). Names were converted to human gene symbols, whatever the organism studied; row order is not kept.

Genes (863): MUTYH, SETD2, MGMT, NCAPG, RNF111, JADE3, KDM8, KAT14, PPME1, KANSL3, FANCE, MDN1, MTA3, SETD1A, GBA1, RAD17, TBL1X, UIMC1, CCNA1, H2AC8, H4C8, MAX, POLR2H, H3C3, ZRANB3, CDH1, KDM4B, SMC5, SMYD3, POLK, MORF4L1, NPLOC4, FAAP100, CCNE1, PADI1, FANCB, PARG, FAAP24, ALKBH1, ATRX, RECQL5, KAT7, KDM2A, UTY, PRDX2, ALKBH5, H2AC20, SBDS, WAS, REV3L, FANCD2, TEN1, H4C4, COPS7A, TCEA1, KANSL2, NFATC2IP, UBE2NL, SMC1B, RBBP6, HMGB1, BRD1, ELL, ERCC8, STAG1, XRCC3, KAT8, H4C15, PDGFRA, SUMO2, PRPF19, RAD51B, CHEK2, SUDS3, SAP30L, EID3, PIF1, ING5, ATXN7L3, HES1, NCOR2, MDM2, CCND2, CIB1, TSC1, XRCC1, RRM2B, H3C11, HERC1, RPA2, SMARCD3, GTF2H4, TERF2, SDHC, HDAC3, MAD2L2, UBA52, EXT1, TDP2, DTL, RAD51AP1, TIPIN, CDK2, RTEL1, INO80, CDKN1A, H2AB1, NHP2, KMT2B, HCFC1, DICER1, ACTB, KAT6A, VPS72, TAF6L, POLE4, NCAPH, RFC2, BARD1, YWHAH, POLD4, H4C2, DUT, AEBP2, TNKS, SH2D1A, BRCA2, APC, ZBTB32, BABAM1, HMBS, DIS3L2, KMT5C, SAP18, RAD9B, SAP130, DPY30, CDC16, RASAL2, KDM5A, GTF2H3, CDKN2A, COPS8, CLSPN, POLR2L, PER3, KDM1A, CCNH, NSD3, SMARCE1, COPS6, FTO, BTG2, H4C14, SMG6, NSD2, ITK, TBL1XR1, RMI2, SOS1, RUNX1, PRSS1, PRKCG, PTCH1, OGG1, KAT6B, INO80B, SETD7, UNG, KDM4A, FANCC, SIRT1, RAD51C, RECQL4, PPP4R1, GPS2, GRID2IP, H4C9, ACTL6B, SMARCAL1, ALK, TAF5L, RB1, MRE11, NFKB2, PRMT1, CEBPA, GJB2, CHEK1, RNF168, USP1, SHPRH, GATA2, ATG2B, RAD51D, RBBP7, WRAP53, CTC1, FANCM, NFKB1, PARPBP, SOD1, KDM6B, STAT3, MMS19, H3C1, POLI, H3C10, H2BC1, BCAS2, RUVBL2, RBX1, KDM7A, CCNB1, ELOA, PADI6, RFC4, WRN, RNF4, FRYL, ANKRD28, SUPT7L, ATXN7, WDR48, TAF12, CDKN1B, NHEJ1, PPP4R2, BRCA1, HUS1, EHMT1, NCAPH2, UBE2T, EME2, TRIP13, CDC25A, KDM3B, EYA4, UVSSA, KDM5B, COPS3, ELP5, YWHAE, SUMO4, H3-4, H2BC3, NFS1, EZH2, TADA3, POLE, EHMT2, RAD21, PRDM16, FANCI, ASCC3, H3C15, KDM4C, TFPT, NOP58, FBH1, TADA2B, SMARCA5, DAXX, MDM4, PARP2, EME1, GATAD2A, PHF8, SDHD, ARID2, TRIM25, HDAC10, NFRKB, ATF7IP, KAT2B, TOP2A, GATAD2B, XRCC6, MLH1, HDAC8, MPLKIP, BRIP1, HLTF, TONSL, NADSYN1, CUL4A, H2AJ, MSH3, RPS2, H2AC14, COPS5, RCOR1, H2AC4, AMN1, NOP10, PER1, RPS27A, NUDT1, SMC4, CRY1, SRY, H2AC12, DDB2, H2BC5, ERCC2, TOP2B, NUDT7, XPA, DDX11, CHD1L, MBD4, UROD, POLR2E, RAD18, SMC2, POLD1, MAPK8, RELA, NCOA2, SLX1B, SIRT6, KDM2B, RECQL, TADA1, RAD23B, UBE2I, UBA1, SAP30, GTPBP4, TOP1, H4C12, GEN1, H2AC17, HINFP, COPS2, ELOC, SLX4, KIT, KMT2E, POLR2G, YWHAZ, INO80D, STK11, ING3, SUMO3, H2BC9, BAP1, H2BC12, KDM5D, CUL5, CLK2, TELO2, SFN, H2BC4, ATRIP, UBE2V2, INO80C, PIAS2, PES1, VCP, KMT2D, SPIDR, BMPR1A, H2BC21, MLH3, PIK3C2B, TOP3A, ABCB11, YEATS4, PPP6C, RAD54B, TRRAP, DNMT3A, POLM, CDC25B, POLR2D, TYMS, USP43, SUZ12, POLR2F, RHNO1, XAB2, PER2, TRIP12, ELP6, CBL, RAD50, ZSWIM7, SPRTN, EYA3, H2AC25, GAR1, PPP6R3, PHOX2B, IGHMBP2, ASCC2, TP53, ENY2, PRDM9, H3C2, SMAD4, CETN2, HUS1B, RMI1, TAF10, ISG15, TENT4A, H2AC1, YWHAQ, SMARCAD1, TTI1, UBA7, CSNK1E, HDAC2, UVRAG, HFM1, TGFBR1, XPC, RIF1, APEX2, RBM34, AQR, ASH2L, NCAPD3, CHAF1A, RIOX2, SETDB1, DCLRE1C, TAF9, SFR1, ABL1, SLC25A13, KDM1B, POLG2, UBC, MSH2, MUS81, KMT5A, RFC5, FEN1, PCNA, SETD1B, KMT2A, UPF1, BRMS1, HMGN1, KAT2A, SUV39H2, USP45, SUPT3H, RPAIN, KDM4D, H2AC13, EXO1, MCRS1, CHD4, APBB1, TDG, JMJD6, SWI5, GTF2H1, ATP23, RPA3, TP73, SMARCD1, TNP1, H2AC11, ARID1A, CCNB2, H2AC6, DYNC2H1, H4C6, ISY1, RAD51, ELOB, PBRM1, H2BC7, SERPINA1, PMS1, CENPX, SETX, COPS7B, PTEN, ERCC3, RAD9A, SMARCC1, POLQ, SMC6, PALB2, LIG3, HFE, PDS5A, COPS4, HSP90AB1, CDC73, TREX2, TOP3B, FAH, TERT, POLR3B, BABAM2, SDHB, NBN, GTF2H2, H4C13, PRKDC, ABRAXAS1, POLD2, ACTR8, BRPF3, APLF, HAT1, NABP2, NTHL1, H4C11, DDB1, BAZ1A, YBX1, YWHAG, YWHAB, FH, POLL, BRPF1, PHF2, EYA1, H2BC10, STN1, ACTR5, PHF20, CSNK1D, SDHA, H3C13, MMS22L, CARM1, YEATS2, CDC5L, PADI2, PPP4C, PIAS4, H2AX, ELP1, XRCC4, RBBP5, NCAPG2, ALKBH3, NSMCE4A, SMARCD2, FANCG, TADA2A, ARID1B, ASF1B, ELP3, FANCA, POLD3, H2BC6, PARP4, EP300, ATF2, DNA2, PRKCZ, ERCC4, PDS5B, UFD1, DMAP1, EPC1, HRAS, TREX1, H3C7, FAS, USP22, NSMCE2, RAD1, WDR5, UBE2V1, NSMCE1, MORF4L2, BRWD1, RBBP4, MSL1, CREBBP, MEAF6, WDR77, BRCC3, ELANE, H3C6, RCHY1, NCOA1, KDM6A, EP400, PMS2, RRM1, POLE2, RAD52, H2BC26, DCLRE1A, SETMAR, PARP1, KANSL1, NEIL1, UBB, PTPN11, CDC25C, MBD3, H4C3, DNTT, FANCL, SPO11, PADI4, TP53BP1, H2AC7, DYRK1B, SRP72, KDM5C, GADD45G, MTA2, RHBDF2, TDP1, ANKRD52, TMEM127, POLR2B, MSL2, ATR, BAZ1B, HMGB2, NIPBL, TGFBI, ASH1L, PKMYT1, GPC3, ACD, H4C1, PCID2, SGF29, CDK7, H2AC19, UBE2A, KPNA2, TREH, NEIL3, WEE1, SMARCC2, MSH5, CDK1, RBBP8, PPP4R4, NCAPD2, VHL, DLGAP5, DKC1, H2BC13, MTA1, CLOCK, REV1, SDHAF2, HDAC1, POLB, PRMT3, PPP6R1, TINF2, TEX261, PRMT5, H2AC18, TSC2, PINX1, PRKAR1A, ERCC1, H2BC11, RUVBL1, PPP6R2, JADE2, RPS27L, SMUG1, ANO10, PHF21A, XRCC5, ASF1A, CDKN2D, UBA2, ERCC6, ARID4B, DNMT1, EGFR, NSMCE3, AXIN2, COPRS, ARID4A, PPIE, SLC44A5, ELP2, DCLRE1B, POLR2A, CCNB3, DDHD1, PRMT6, PPP5C, APTX, CCND3, SMC1A, GPS1, RPA4, DR1, H3C12, XRCC2, H2BC8, MVP, POT1, ERCC5, H2BC17, MBIP, RFC3, POLR2I, H2AC21, MSL3, UBE2L6, NPM1, UBD, RNF8, H2AC15, ARID5B, PADI3, YY1, GTF2H5, TOPBP1, ANKRD44, JADE1, INO80E, PNKP, POLE3, PAX3, GADD45A, TIMELESS, FANCF, MSH4, RHOT1, SUFU, HERC2, ING4, SUMO1, KMT2C, TTC39C, H3C8, SMYD2, TEP1, RAD54L, MSH6, CCNA2, EED, USP10, MTAP, CCND1, CYLD, RDM1, LOC102724334, BRD7, ZNF830, WDR46, NEIL2, UBE2B, POLN, DOT1L, H2AZ2, PRMT7, KMT5B, SMC3, PIAS1, POLG, POLR2C, H2BC15, ASCC1, ATM, POLA1, LIG4, SETD6, CUL4B, SMARCB1, CHD3, CRY2, DMC1, KDM3A, RRM2, H3C14, MNAT1, H4C5, TERF1, TTI2, EYA2, CDK4, STAG2, RASSF7, PLRG1, MTOR, NCOR1, POLR2J, SUV39H1, KAT5, SETD3, ZZZ3, PARP3, H2BC14, COL7A1, RPA1, RFC1, NSD1, PPP4R3B, REST, CCNO, SETDB2, WT1, PAXIP1, H3C4, MPG, ACTL6A, MDC1, UBE2N, H2AZ1, H2BC18, SLX1A, RAD23A, NABP1, MEN1, LIG1, NF1, VBP1, CHRAC1, JAK2, NF2, CCNC, IP6K3, CNOT7, RET, APEX1, HELQ, MYBBP1A, SMARCA4, USP7, FLCN, SMARCA2, MRGBP, ATXN3, ELP4, MET, CUL3, FAN1, HMG20B, TERF2IP, POLH, BLM, TRIM28, EXT2, CENPS, BRD8, OGT, H2AC16, POLR2K, SUPT20H, PCLAF, FAAP20, BUB1B, DOCK8, PIAS3, MECOM, BTAF1, ALKBH2
Column: 41467_2022_31483_MOESM4_ESM.xlsx-Supplementary_Dataset_1-Supplementary_Dataset_1
Caption: TCGA WES bam files of primary tumors and matched normal samples (dbGaP accession ID phs000**1**)  Supplementary Dataset

Genes (42): ACTL6A, MSH2, POT1, DNMT1, AQR, PALB2, TP53BP1, BRCA1, EXO1, RECQL, MTOR, SMC2, RBBP5, APEX1, EYA2, SETD1A, NCAPG2, TRRAP, FANCC, APC, PAXIP1, ASCC2, MDN1, MLH1, CHD3, NFRKB, HERC2, BRCA2, EP300, HMG20B, PER1, REV3L, PIK3C2B, TOP2A, KANSL1, NCAPD2, TTI2, MAD2L2, SMC1B, MSH3, RAD51, RIF1
Column: 41467_2022_31483_MOESM4_ESM.xlsx-Supplementary_Dataset_2-Supplementary_Dataset_2; 41467_2022_31483_MOESM6_ESM.xlsx-Figure_2hi-Figure_2hi
Caption: TCGA WES bam files of primary tumors and matched normal samples (dbGaP accession ID phs000**1**)  Supplementary Dataset

Genes (86): DOCK8, TRRAP, KANSL1, NCAPG2, PIF1, AXIN2, SMC1A, RBBP8, JADE2, RAD51, BRCA2, SMC2, SUPT20H, APC, FANCC, VPS72, PRPF19, ASCC3, MDN1, PIK3C2B, PIAS1, KMT2D, TOP2A, PER1, MSL2, CHD3, SETX, SETD2, PALB2, HERC2, POT1, MSH3, KMT5A, PARP3, AQR, EYA2, ACTL6A, MLH3, WRN, KDM6B, COL7A1, ANKRD28, SMARCAL1, HMG20B, PRMT7, PHF8, NUDT7, KDM1A, ATR, FANCM, PADI4, EXO1, MUS81, NFRKB, MAD2L2, CCNA1, KMT2B, SMC1B, KMT2E, REV3L, MTOR, ELP2, NCAPD2, SETD1A, EP300, TP53BP1, DNMT1, PAXIP1, MLH1, ASCC2, APEX1, TIMELESS, ZRANB3, KANSL3, BRCA1, TTI2, RBBP5, KDM6A, DIS3L2, RECQL, TELO2, SOS1, RBBP6, TOP3B, RIF1, MSH2
Column: 41467_2022_31483_MOESM4_ESM.xlsx-Supplementary_Dataset_3-Supplementary_Dataset_3
Caption: TCGA WES bam files of primary tumors and matched normal samples (dbGaP accession ID phs000**1**)  Supplementary Dataset

Paper: PMC9240060
